Paper: PMC10949812
Gene lists read by software from the paper's tables and supplementary files (Rummagene). Names were converted to human gene symbols, whatever the organism studied; row order is not kept.

Column: 13046_2024_2984_MOESM1_ESM.pdf-0-Under_TKI_first_line_N_100
Genes (6): CXCL3, CXCL5, CXCL2, PPBP, CXCL1, CXCL8
